Paper: PMC11726654
Gene lists read by software from the paper's tables and supplementary files (Rummagene). Names were converted to human gene symbols, whatever the organism studied; row order is not kept.

Column: jm4c02694_si_002.pdf-95-DiscoveRx_Gene_Symbol
Genes (22): MAP3K5, AKT2, AKT3, COQ8A, AAK1, ACVR1, ABL2, ACVRL1, AURKA, COQ8B, ACVR2A, NUAK1, AXL, ANKK1, ACVR1B, ACVR2B, MAP3K6, AURKB, ALK, AKT1, AURKC, BMP2K

Column: jm4c02694_si_002.pdf-95-Entrez_Gene_Symbol
Genes (25): AKT1, ANKK1, ALK, ACVR1B, ACVR2A, MAP3K6, ABL2, COQ8B, AURKC, ACVR1, AAK1, MAP3K5, NUAK1, ACVRL1, ABL1, COQ8A, PRKAA1, BMP2K, PRKAA2, AKT2, AKT3, AURKB, AURKA, ACVR2B, AXL

Column: jm4c02694_si_002.pdf-96-BLK
Genes (38): CDK5, CDK3, CDK4, CHEK1, CAMK4, CAMK1, CHEK2, CDK7, CDK2, CDKL5, BMX, BTK, CDK11B, CDK9, CAMK2A, CDK13, BRSK1, BMPR1B, BRSK2, CDK8, CDKL1, PTK6, CDK11A, CAMKK1, CAMK2D, CIT, CASK, CAMK1D, CAMK2G, BRAF, CAMKK2, BMPR2, BUB1, CAMK2B, CDKL2, CAMK1G, BMPR1A, CDKL3

Column: jm4c02694_si_002.pdf-96-BLK_1
Genes (40): CASK, CAMK4, CHEK2, BRSK2, CAMK2G, CDKL2, CDKL5, CAMKK2, CAMK1, BRAF, CDK5, CDK4, CDK13, CDK7, PNCK, CDK2, BMX, BMPR1B, CDK8, CAMK2D, CDK9, CDKL1, CDK11A, CDK19, BMPR1A, BMPR2, CAMK1G, CAMKK1, CAMK2A, BTK, CDK11B, CIT, BRSK1, PTK6, CHEK1, BUB1, CAMK1D, CDKL3, CAMK2B, CDK3

Column: jm4c02694_si_002.pdf-97-CLK1
Genes (31): CSNK1E, CLK2, CSNK1G2, STK17B, EGFR, CSK, DAPK3, CSNK1G3, DYRK1A, CSNK1G1, CLK4, STK17A, CDC42BPG, MATK, CSNK1A1L, DCLK2, CSNK2A2, CLK3, CSNK1A1, CSNK2A1, CSF1R, DYRK2, DCLK1, DAPK1, DDR2, DDR1, DYRK1B, DAPK2, DCLK3, CSNK1D, DMPK

Column: jm4c02694_si_002.pdf-97-CLK1_1
Genes (32): DDR2, CLK3, CLK4, CSNK1D, CDC42BPG, CSNK1A1, CSNK2A1, CSNK1E, DYRK2, CSNK2A2, MATK, STK17A, DAPK1, DCLK3, CSNK1G1, CSNK1G2, CSK, CLK2, DAPK3, MAP3K12, DYRK1B, STK17B, DAPK2, DDR1, CSNK1A1L, EGFR, CSF1R, DYRK1A, CSNK1G3, DMPK, DCLK1, DCLK2

Column: jm4c02694_si_002.pdf-98-EGFR_T790M
Genes (32): ERBB4, MAPK7, MAPK3, FGFR3, EPHA7, EPHA3, MAPK1, FGFR2, ERBB3, ERBB2, EPHA4, EPHB6, FER, FGR, EPHB2, FLT3, EPHB1, FES, EPHA8, EPHA1, FGFR1, MAPK15, FGFR4, EPHA2, EPHB4, EPHA6, PTK2, ERN1, EPHA5, FLT1, EIF2AK1, EPHB3

Column: jm4c02694_si_002.pdf-98-EGFR
Genes (34): FGFR3, EPHB2, FER, EPHB1, EPHA7, EPHB3, EPHB6, FLT3, EPHA3, MAPK4, MAPK3, FES, ERN1, MAPK15, MAPK7, MAPK1, EPHB4, FLT1, EIF2AK1, FGR, FGFR2, EPHA8, PTK2, EPHA4, FGFR4, FGFR1, EPHA1, EPHA6, EPHA2, ERBB3, ERBB4, ERBB2, MAPK6, EPHA5

Column: jm4c02694_si_002.pdf-99-FLT3_R834Q
Genes (34): IKBKE, MAPK8, GAK, HUNK, GSK3B, MAP4K1, GRK7, ITK, IRAK1, FLT4, GRK2, IRAK4, GSK3A, IGF1R, INSR, CILK1, CHUK, HIPK2, GRK4, IKBKB, KIT, HIPK3, FYN, HCK, MAPK10, HIPK1, HASPIN, GRK3, INSRR, MAPK9, HIPK4, IRAK3, FRK, GRK1

Column: jm4c02694_si_002.pdf-99-FLT3
Genes (39): CHUK, IRAK3, HIPK2, HIPK4, GRK7, MAPK8, HUNK, INSR, IKBKE, MAP4K1, ITK, GRK2, FRK, GRK4, FLT4, JAK3, HASPIN, FLT3, GAK, JAK1, KIT, IRAK4, IKBKB, EIF2AK4, FYN, IRAK1, HIPK1, MAPK9, GSK3B, GRK3, MAPK10, INSRR, JAK2, GRK1, CILK1, HIPK3, GSK3A, HCK, IGF1R

Column: jm4c02694_si_002.pdf-100-KIT_L576P
Genes (37): STK11, MAP3K3, MAP2K6, MET, LTK, MELK, LATS1, LATS2, MAP4K3, MAP2K4, MARK1, MAP3K13, MAP3K2, MARK3, MAK, MAP2K5, MAP3K1, MERTK, STK10, MAP2K1, MAPKAPK2, LYN, MAST1, LRRK2, MARK4, MAP3K15, LCK, MAP4K2, MAP4K5, LIMK1, MAP2K2, LIMK2, MAP4K4, MARK2, MAP3K4, MAP2K3, MAPKAPK5

Column: jm4c02694_si_002.pdf-100-KIT
Genes (38): LRRK2, MAP4K5, MAK, MAP3K1, MELK, LIMK1, MAP2K1, MARK1, LCK, KIT, MERTK, STK11, MAP2K3, MAP2K2, MAP2K6, MAP2K5, MAP2K4, MAP3K3, MAPKAPK2, MAP4K3, MET, MARK2, LIMK2, MAP4K4, LATS2, MAST1, MAP3K13, MARK4, LTK, MAP3K15, LYN, MAP3K2, LATS1, MAP4K2, MARK3, MAPKAPK5, STK10, MAP3K4

Column: jm4c02694_si_002.pdf-101-MET_Y1235D
Genes (36): MYLK2, OSR1, STK24, MYLK4, NEK9, NEK7, NEK4, MUSK, CDC42BPB, MYO3A, MAP2K7, NEK5, NEK11, MYLK, NEK3, NEK1, STK26, MAP3K10, MINK1, NEK2, MST1, NEK6, MKNK2, MTOR, MST1R, NIM1K, NLK, STK3, NEK10, MAP3K11, PAK1, MYO3B, MAP3K9, STK38L, MKNK1, CDC42BPA

Column: jm4c02694_si_002.pdf-101-MET
Genes (42): NEK5, NEK2, NEK10, STK38, STK26, OXSR1, MAP2K7, STK3, MYO3A, MINK1, MKNK2, MKNK1, MTOR, NLK, STK38L, MAP3K9, MAPK14, MAP3K10, NEK6, CDC42BPA, CDC42BPB, MYO3B, MAP3K14, NEK9, NEK1, MYLK2, MYLK, STK4, PAK1, MAP3K11, MAPK13, MAPK12, NEK7, MAPK11, NEK4, NEK11, NEK3, MST1R, MUSK, MYLK4, MYLK3, STK24

Column: jm4c02694_si_002.pdf-102-PAK2
Genes (30): PIK3C2B, PIKFYVE, PDGFRA, PHKG2, PIK3C2G, PIK3CG, PIM1, PI4KB, PIM3, PIP4K2B, PIK3CB, PDGFRB, PAK3, CDK17, PIK3CA, PIM2, CDK14, PAK5, PIK3CD, PAK6, PKMYT1, PDPK1, PIP5K1A, CDK16, CDK15, CDK18, PIP4K2C, PHKG1, PAK4, PIP5K1C

Column: jm4c02694_si_002.pdf-102-PAK2_1
Genes (32): PKMYT1, PIP4K2C, PIK3CA, PIK3CD, PIK3CB, PAK4, CDK17, PIP5K1C, PHKG2, CDK16, PIK3CG, PIK3C2G, CDK18, PAK5, PIM2, PI4KB, PDPK1, PIKFYVE, PIM3, PAK6, CDK14, PDGFRB, CDK15, PIP5K1A, PRKACA, PIP4K2B, PHKG1, PIK3C2B, PIM1, PAK3, PRKACB, PDGFRA

Column: jm4c02694_si_002.pdf-103-PKN1
Genes (31): RIOK3, RIOK1, PRKCH, RET, PLK3, ROCK2, PRKCE, PRKCD, PRKX, PRKG2, PRKD3, PLK2, RAF1, PRKD2, RIOK2, PLK1, PRKCI, PRKD1, PRKCQ, EIF2AK2, DSTYK, PKN2, ROS1, RIPK2, PRKG1, RIPK4, ROCK1, SIK3, PTK2B, RIPK1, PLK4

Column: jm4c02694_si_002.pdf-103-PKN1_1
Genes (35): PRKCI, PRKD2, PRKCQ, PRKG2, DSTYK, ROS1, RIOK1, PLK1, RIPK1, RET, PRKX, ROCK2, PRKD3, RAF1, PRKCE, PKN2, PTK2B, PRKCD, PLK3, RPS6KA3, EIF2AK2, PRKD1, RPS6KA4, RIPK2, RIOK2, RIPK4, ROCK1, RPS6KA5, PRP4K, PLK4, RPS6KA1, PLK2, RIOK3, PRKG1, PRKCH

Column: jm4c02694_si_002.pdf-104-RSK2_Kin_Dom_2-C-terminal
Genes (36): SGK3, TBK1, TAOK3, STK35, SIK2, SRPK3, TAOK1, NUAK2, TLK2, SLK, TGFBR2, STK36, TNNI3K, STK33, SRPK1, TGFBR1, TEC, SYK, SGK1, SGK2, STK39, TEK, TNK1, SRPK2, TESK1, TNK2, STK16, RPS6KB1, TNIK, TAOK2, TIE1, SBK1, SNRK, SRMS, TLK1, SRC

Column: jm4c02694_si_002.pdf-104-RPS6KA3
Genes (40): STK39, SRC, TBK1, STK33, RPS6KA2, TEC, NUAK2, SNRK, TAOK1, TNIK, TNK1, TAOK2, SGK2, MAP3K7, SRPK2, RPS6KB1, SRMS, TNK2, SGK1, TGFBR1, TAOK3, TLK1, SGK3, STK36, TIE1, SIK2, SIK1, TGFBR2, TNNI3K, SYK, SRPK3, RPS6KA6, STK16, STK35, TLK2, TEK, SBK1, SRPK1, TESK1, SLK

Column: jm4c02694_si_002.pdf-105-TRKA
Genes (26): TYRO3, WNK4, WNK2, WNK3, NTRK3, WEE1, KDR, TSSK3, PIK3C3, STK32A, ULK3, TXK, ULK1, MAP3K20, ZAP70, WEE2, MAP3K19, STK32C, ULK2, TSSK1B, STK25, NTRK2, TRPM6, WNK1, STK32B, TTK

Column: jm4c02694_si_002.pdf-105-NTRK1
Genes (29): ULK2, WNK3, STK32B, WNK2, WNK4, ULK3, TSSK3, TTK, YES1, TXK, STK25, STK32A, TSSK1B, STK32C, TYK2, KDR, WNK1, ZAP70, TRPM6, TYRO3, WEE1, VRK2, MAP3K19, WEE2, ULK1, NTRK2, NTRK3, MAP3K20, PIK3C3
